Paper: PMC12167450
Source: Rummagene, which extracts columns of genes from supplementary tables. Genes are given as human symbols even where the study used another organism, and not in the table's order.

Column: mmc3.docx-2-Item; mmc3.docx-3-Item
Genes (10): F2 F7 F11 F8 F9 F5 ATP5PF F10 F12 F3
